Paper: PMC12331095
Gene lists read by software from the paper's tables and supplementary files (Rummagene). Names were converted to human gene symbols, whatever the organism studied; row order is not kept.

Column: pone.0329570.s001.pdf-21-G
Genes (6): BAG6, CLIC1, PRB3, MSH5, GPANK1, C6orf47
